Paper: PMC6639829
Source: Rummagene, which extracts columns of genes from supplementary tables. Genes are given as human symbols even where the study used another organism, and not in the table's order.

Column: fendo-10-00462.nxml--Gene
Caption: **Table 1**  Proteins identified through proteomics as putative markers in TGTC tissueGSTM3GCP6CDK10STARD7DMTR1PIWIL1TMPRSS12PAK4
Genes (7): STARD7, CDK10, TMPRSS12, PAK4, TUBGCP6, PIWIL1, GSTM3
